Paper: PMC8316864
Gene lists read by software from the paper's tables and supplementary files (Rummagene). Names were converted to human gene symbols, whatever the organism studied; row order is not kept.

Column: WJSC-13-737.nxml--Unnamed_0
Caption: roles of the UPRmt in stem cell proliferation, differentiation, and aging in mammals (Figure **1**)  List of mitochondrial stress and mitochondrial unfolded protein response modulators in stem cellsATF5HDCHOPLONP1HSP60AKTCLPPSIRT3SIRT7JNKHSP70
Genes (11): SIRT3 HTT ATF5 SIRT7 HSPD1 HSPA1A MAPK8 DDIT3 LONP1 CLPP AKT1
